Gene lists read by software from the paper's tables and supplementary files (Rummagene). Names were converted to human gene symbols, whatever the organism studied; row order is not kept.

Genes (12): JUN, MYC, XBP1, EGR1, IRF4, E2F1, RXRA, STAT3, NFKB1, ETS1, STAT1, SP1
Column: 12885_2015_1022_MOESM4_ESM.xls-Networks_and_GEO_processes-Network

Genes (188): FAM107B, PFKP, SSR3, PCK2, RSL1D1, EEF1B2, KCNF1, ATF1, CCNG1, EOLA1, SPIRE1, CAMP, UNC5B, CHD2, IRF2BP2, SLC25A6, CSGALNACT1, MXI1, EREG, DUSP5, CTSL, ITGA6, NANOS1, TBC1D16, FAM169A, SPATS1, VEGFB, MIA2, FOLR1, NRG3, NRG4, BEX1, BNIP3, IARS1, ST6GAL1, SH3PXD2A, EPB41L4B, KDM1B, CEBPB, TTLL1, UGP2, TXNIP, IL6ST, ACTR2, NRG2, FKBP11, PNMT, IER3, RBCK1, MYC, SCRN3, HILPDA, UMOD, SLC24A1, GMPPB, TALDO1, MICB, ASS1, ASPH, HBEGF, PDIA6, C16orf46, VEGFA, RDX, ERRFI1, EVA1B, EMP1, TPI1, EGFR, CKS1B, MUC5AC, PDIA4, LONP1, PPP3CA, SEC63, FAIM2, CBS, KDM3A, NIPAL1, MUC5B, MTHFD1L, UPP1, EFNA5, SLC7A1, PDK1, MTFP1, CDC42, TMEM151B, THOC2, SEC24D, CITED2, LIMCH1, ERO1A, PPM1E, HHIPL2, SHMT2, CALR, BTBD9, EGR1, ZNF879, AKAP17A, HIBADH, AMIGO3, CNOT8, B3GNT5, CRABP1, CBX4, EOLA2, CELSR2, HLA-C, MTFR1, NFIL3, HSPA13, FRYL, AASDH, AP1S1, CTSV, PDIA3, SLC25A37, RNF145, BEX2, PPP1R1B, OLFML3, DR1, BTC, CDK6, GTPBP2, RARA, SLC25A17, AK4, UGT2B15, SERPINA3, KRT86, PGK1, RNFT1, RASGEF1A, HLA-B, SPRY4, DDIT4, NDRG1, MIS18A, P4HA1, EGF, MTHFD2, GDF15, MICA, ZNF827, TMED7, PDLIM5, PRKD2, MANF, SERPINA1, SLFN11, SSR1, TOP3B, DUSP6, CADPS2, TUBB2B, SEPTIN10, TAT, IVNS1ABP, RBM48, PPM1H, ALDH7A1, SOWAHC, ANKRD37, PPP1CB, AREG, SLC33A1, STC1, PFKFB3, REEP1, OGFRL1, SLC6A6, NRG1, CXCL8, ARRDC4, TMPRSS6, DHRS3, FGD3, PYGB, APBB2, HSPA5, ADCY3, DNAJB9, AMBP, F7, BHLHE40
Column: 12885_2015_1022_MOESM4_ESM.xls-Sheet1-Unnamed_1

Paper: PMC4353460
